Paper: PMC11732562
Source: Rummagene, which extracts columns of genes from supplementary tables. Genes are given as human symbols even where the study used another organism, and not in the table's order.

Column: mmc1.docx-4-Name
Genes (8): SP1, NFKB1, FEV, NFATC2, CEBPA, SOX10, NR4A2, CREB1
